Paper: PMC11223116
Gene lists read by software from the paper's tables and supplementary files (Rummagene). Names were converted to human gene symbols, whatever the organism studied; row order is not kept.

Column: mmc3.docx-2-mRNAs_genes
Genes (7): MLKL IL6 RIPK3 STAT1 TLR4 GAPDH RIPK1

Column: mmc3.docx-5-Antibody_name_1
Genes (5): GAPDH RIPK3 MLKL TLR4 RIPK1
